Paper: PMC13760954
Gene lists read by software from the paper's tables and supplementary files (Rummagene). Names were converted to human gene symbols, whatever the organism studied; row order is not kept.

Column: 12951_2026_4935_MOESM1_ESM.docx-0-Target
Genes (8): SELENOP, TXNRD1, BGLAP, GPX1, BMP2, RUNX2, GPX4, COL1A1
